Paper: PMC6587279
Gene lists read by software from the paper's tables and supplementary files (Rummagene). Names were converted to human gene symbols, whatever the organism studied; row order is not kept.

Column: 13099_2019_311_MOESM2_ESM.xlsx-AD_Paternal_all_N-Ensembl_Genes_90_Ensembl
Caption: Additional file 2. Search for shared genes and associated disease states in this extended family
Genes (43): ANKDD1B ANXA2 ARFGEF3 CELA2B CFAP54 CRYBG2 DCDC1 DCP1B DIS3L2 DLGAP3 DNHD1 FAM171B FAM174B FNDC5 FSIP2 HLA-DPA1 HSPG2 IL15RA KLF17 MAP2K3 MED16 MNT MYO5C NCOR2 NEMP2 NMNAT3 OR2L5 OR9G1 OR9K2 PCARE PCDHB7 PFDN4 PLXNA2 PRSS2 PYDC2 RETREG2 RFTN2 RIC8A SLC4A9 TTN USF3 VSIG2 YBX1

Column: 13099_2019_311_MOESM2_ESM.xlsx-AD_Paternal_N-1-Ensembl_Genes_90_Ensembl
Caption: Additional file 2. Search for shared genes and associated disease states in this extended family
Genes (68): ADAM28 ADAMTS19 ALDH3A2 ALOX5AP ANKDD1B ANTXR2 ANXA2 ARFGEF3 BNIP2 CCDC57 CCL4L2 CDH8 CELA2B CFAP54 CIB1 CRYBG2 DCDC1 DCP1B DIS3L2 DLGAP3 DNHD1 FAM171B FAM174B FNDC5 FSIP2 HLA-B HLA-DPA1 HSPG2 IL15RA KIR2DL4 KLF17 KLHL23 LRRC9 MAP2K3 MED16 MIDEAS MNT MYO5C NCOR2 NEMP2 NMNAT3 NUP54 OR1L6 OR2L5 OR9G1 OR9K2 PATE4 PCDHB7 PFDN4 PITX2 PLXNA2 PRSS2 PYDC2 RETREG2 RFTN2 RIC8A SELENOW SLC4A9 SMIM20 TCP11L2 TOP1MT TRAPPC13 TTN TXNRD1 USF3 VLDLR VSIG2 YBX1

Column: 13099_2019_311_MOESM2_ESM.xlsx-AD_Maternal_all_N-Ensembl_Genes_90_Ensembl
Caption: Additional file 2. Search for shared genes and associated disease states in this extended family
Genes (43): ADAM23 ATP7B CASP10 CCDC180 COG5 COL21A1 CYBRD1 CYP3A43 EPHB6 ERICH6B FGD3 FSIP2 GAGE10 HHAT IRAG1 KIAA2012 KIF18A KIF20A KLHL23 LGSN MAMSTR MAP2K3 MAPKAPK2 MKI67 MROH2A MT-CYB MT-ND3 MT-ND5 NAT1 OTOG PPP2R2D RAPH1 RETREG2 RINT1 SCUBE2 SENP6 STAG3 TMEM232 TPTE VXN ZFP30 ZKSCAN1 ZNF169

Column: 13099_2019_311_MOESM2_ESM.xlsx-AD_Maternal_N-1-Ensembl_Genes_90_Ensembl
Caption: Additional file 2. Search for shared genes and associated disease states in this extended family
Genes (55): ADAM23 ASCC2 ATP7B C6orf132 CASP10 CCDC180 CHIA COG5 COL21A1 CYBRD1 CYP3A43 EDA EPHB6 ERICH6B FGD3 FSIP2 GAGE10 HHAT IRAG1 KIAA2012 KIF18A KIF20A KLHL23 LGSN MAMSTR MAP2K3 MAPKAPK2 MET MKI67 MROH2A MT-CYB MT-ND3 MT-ND5 NAT1 NEK3 OR51V1 OSBPL10 OTOG PDE4C PFDN4 PPP2R2D RAPH1 RETREG2 RINT1 SCUBE2 SENP6 SNRPC STAG3 TEX48 TMEM232 TPTE VXN ZFP30 ZKSCAN1 ZNF169

Column: 13099_2019_311_MOESM2_ESM.xlsx-AR_Maternal_all_N-Ensembl_Genes_90_Ensembl
Caption: Additional file 2. Search for shared genes and associated disease states in this extended family
Genes (9): APIP AURKC EPHB6 GAGE10 KLHL23 MROH2A MT-CYB MT-ND3 MT-ND5

Column: 13099_2019_311_MOESM2_ESM.xlsx-AR_Maternal_N-1-Ensembl_Genes_90_Ensembl
Caption: Additional file 2. Search for shared genes and associated disease states in this extended family
Genes (11): APIP AURKC EPHB6 GAGE10 KLHL23 MROH2A MT-CYB MT-ND3 MT-ND5 OR51V1 PDE4C

Column: 13099_2019_311_MOESM2_ESM.xlsx-AD_Susc_all_N-Ensembl_Genes_90_Ensembl
Caption: Additional file 2. Search for shared genes and associated disease states in this extended family
Genes (32): C1orf167 CADPS2 CAV1 CCDC50 CELA2B CRYBG2 DCDC1 DIS3L2 DLGAP3 DLX6 FNDC5 H6PD HBQ1 HLA-DPA1 HSPG2 IL15RA KLF17 LYLDT1 MNT MOSPD3 MX2 NCR3LG1 NOC4L OR2L5 OR7G2 OTOG PLOD1 PRKCZ RFTN2 TPRG1 YBX1 ZNF563

Column: 13099_2019_311_MOESM2_ESM.xlsx-AD_Susc_N-1-Ensembl_Genes_90_Ensembl
Caption: Additional file 2. Search for shared genes and associated disease states in this extended family
Genes (36): C1orf167 CADPS2 CAV1 CCDC50 CELA2B CRYBG2 DCDC1 DIS3L2 DLGAP3 DLX6 FNDC5 H6PD HBQ1 HLA-DPA1 HSPG2 IL15RA KLF17 KLHL23 LYLDT1 MNT MOSPD3 MX2 NCR3LG1 NOC4L OR2L5 OR7G2 OTOG PFDN4 PLOD1 PRKCZ RFTN2 SELENOW TCP11L2 TPRG1 YBX1 ZNF563
